Paper: PMC11989888
Source: Rummagene, which extracts columns of genes from supplementary tables. Genes are given as human symbols even where the study used another organism, and not in the table's order.

Column: ijms-26-03316.nxml-Table_2-Biomarker
Genes (22): BCL2L11, CCL2, CD14, COL1A1, COL1A2, CXCL1, CXCR2, CYBA, GSTA4, HDAC9, IL6, KDM1A, MMP2, MMP3, MMP9, NCF1, NFATC1, NOX4, PNPLA6, PTEN, PTGS2, TRPC6
